Paper: PMC7672854
Source: Rummagene, which extracts columns of genes from supplementary tables. Genes are given as human symbols even where the study used another organism, and not in the table's order.

Column: 12859_2020_Article_3734.nxml--UCSC_RefGene_Name
Caption: The second case form Clinical Epigenetics [3**1**]  List of the top 20 DMPsNAALADL2UBLCP1COPS8;COL11A2;CRYBA4MGC87042;RIBC2MORN1ADAMTS19
Genes (6): ADAMTS19, CRYBA4, MORN1, NAALADL2, RIBC2, UBLCP1
